Paper: PMC9157409
Source: Rummagene, which extracts columns of genes from supplementary tables. Genes are given as human symbols even where the study used another organism, and not in the table's order.

Column: FEB4-12-1230-s001.docx-0-Genes
Caption: on a CFX96TM real‐time PCR System (Bio‐Rad). The primer sequences are shown in Table **S1**  Table S1. Primers used for quantitative RT‐PCR. Table S2. Details of primary antibodies. Table S3. Detail of secondary antibodies. Table S4. Human fibrosis RT2 Profiler™ PCR array data on the fold changes (vs. 0 mmHg) of genes in hepatic stellate cells after 24 h of exposure to 20 or 50 mmHg pressure  Click here for additional data file
Genes (6): ACTA2, GAPDH, RHOA, ROCK1, ROCK2, TGFB1

Column: FEB4-12-1230-s001.docx-3-Genes
Genes (41): AGT, AKT1, BMP7, CAV1, CCN2, COL1A2, COL3A1, DCN, EDN1, EGF, HGF, ITGA1, ITGA2, ITGA3, ITGAV, ITGB1, ITGB3, ITGB5, ITGB8, LOX, MMP1, MMP13, MMP14, MMP2, MMP3, MMP8, MMP9, PDGFA, PDGFB, PLAT, PLAU, PLG, SERPINA1, SERPINE1, SERPINH1, SNAI1, TIMP1, TIMP2, TIMP3, TIMP4, VEGFA

Column: FEB4-12-1230-s001.docx-3-Genes_1
Genes (41): ACTA2, CCL11, CCL2, CCL3, CCR2, CEBPB, CXCR4, ENG, GREM1, IFNG, IL10, IL13, IL13RA2, IL1A, IL1B, IL4, IL5, ILK, INHBE, ITGB6, JUN, LTBP1, MYC, NFKB1, SMAD2, SMAD3, SMAD4, SMAD6, SMAD7, SP1, STAT1, STAT6, TGFB1, TGFB2, TGFB3, TGFBR1, TGFBR2, TGIF1, THBS1, THBS2, TNF
